Paper: PMC12486456
Gene lists read by software from the paper's tables and supplementary files (Rummagene). Names were converted to human gene symbols, whatever the organism studied; row order is not kept.

Column: IRNF_47_2539948.nxml-Table_3-targets
Genes (10): AKT1 CRP ESR1 IFNG IL1A IL2 IL4 MMP2 MMP3 SERPINE1
